Paper: PMC12832359
Source: Rummagene, which extracts columns of genes from supplementary tables. Genes are given as human symbols even where the study used another organism, and not in the table's order.

Column: fimmu-16-1736823.nxml-Table_1-Immune_molecule
Genes (11): IL18, CCR1, IL4, IL6, IL23A, IL10, IL27, IL17A, ANXA6, IL24, IL17C
